Paper: PMC3446986
Gene lists read by software from the paper's tables and supplementary files (Rummagene). Names were converted to human gene symbols, whatever the organism studied; row order is not kept.

Column: pone.0043232.s005.doc-0-Innate_Immunity_Candidate-Set_genes
Caption: pulled out for each training set are provided in the supplement (Tables S1 & **S2**)  The candidate test-set genes obtained from the training set using ENDEAVOUR. (DOC)  Click here for additional data file
Genes (21): TGFB1, TLR3, TBK1, IRF3, IFNG, TRAF5, IL4R, IFNB1, BAX, IRF7, TNF, TLR4, CD14, NOD2, CCL5, TLR2, CASP8, ABL1, CTLA4, IL6, MYD88

Column: pone.0043232.s005.doc-0-Innate_Immunity_Candidate-Set_genes_1
Genes (21): IL16, NOD1, CCL3, RIGI, TLR1, UCP2, IL2RG, IL4, CCL4, TLR6, IRF5, BIRC2, PTPN22, TLR5, LCK, CFLAR, TRAF6, RIPK2, CCL2, CASP10, CASP1

Column: pone.0043232.s005.doc-0-Innate_Immunity_Candidate-Set_genes_2
Genes (21): IFIH1, IKBKB, CCL7, RIPK1, CCL8, IL6ST, IKBKE, IL23R, RELA, TICAM1, CASP3, FADD, TLR8, TNFRSF1B, IFNAR2, FAS, CD80, TNFSF10, PSMA7, CXCL10, TLR7

Column: pone.0043232.s005.doc-0-Innate_Immunity_Candidate-Set_genes_3
Genes (21): LY96, CXCL11, IFNGR2, CCL17, CASP6, IL1RAP, TIRAP, BID, IFI16, ABL2, CCL11, CSF2RB, CD40, IFNGR1, CCL13, IRF4, TNFRSF1A, IL2RB, IL1R1, LTA, STAT1

Column: pone.0043232.s005.doc-0-Innate_Immunity_Candidate-Set_genes_4
Genes (21): CARD11, IL1B, MAP3K1, IRF1, IL6R, MAP3K3, IRAK2, MAPK14, IKBKG, NFKB1, PSMA2, IL23A, CSK, TGFB2, PSMA5, IFNA1, CXCL9, SYK, TRAF3, IFNW1, TRAF2

Column: pone.0043232.s005.doc-0-Innate_Immunity_Candidate-Set_genes_5
Genes (21): BCL10, BTK, IFNA10, PSMA4, NFKB2, NFKBIA, JAK1, HCK, LILRB4, GRAP2, NLRP1, TYK2, IRAK1, CD28, CCL1, TLR10, TRAF1, MAP3K8, HCLS1, TRADD, BAK1

Column: pone.0043232.s005.doc-0-Innate_Immunity_Candidate-Set_genes_6
Genes (19): APAF1, FLNA, MAP3K7, TGFB3, IL7R, IFNA4, CSF1R, JAK2, CCL3L1, BCL2A1, CARD8, IFNA17, IFNA13, LYN, PPBP, TGFBR2, VAV1, STAT6, ITGB2

Column: pone.0043232.s005.doc-0-Innate_Immunity_Candidate-Set_genes_7
Genes (20): TNFRSF8, CCL26, BCL2L1, ITGAL, CD180, TNFSF8, CASP9, NLRC4, TANK, CXCR4, TNFRSF11A, IRAK4, IFNA2, AKT1, ZAP70, OSMR, CCL3L3, EIF2AK2, PTPRC, FLT3

Column: pone.0043232.s005.doc-0-Innate_Immunity_Candidate-Set_genes_8
Genes (19): IRAK3, IL2, UCP3, NCOA3, CASP4, BIRC3, PRKCD, NLRP3, IRF2, FASLG, STK4, CXCL8, CCL16, IFNA5, RAF1, CEBPB, IRF8, CCL18, CD86

Column: pone.0043232.s005.doc-0-Innate_Immunity_Candidate-Set_genes_9
Genes (10): NLRP3, BIRC3, CASP2, IL18RAP, PRKCD, TNFAIP3, CFH, PSMA6, RAF1, IGF1R

Column: pone.0043232.s005.doc-1-Metabolism_Candidate-Set_genes
Genes (35): VDR, LMNA, PPARG, HNF1A, INSR, RXRA, UCP1, HP, CSH1, GH1, HNF4A, IRS1, TAP2, NOS3, STX1A, LIPE, IGF1R, BCHE, CP, CPE, IFNG, GYS1, RETN, UCP3, RXRG, HNF1B, ABCC8, PTEN, GCK, WFS1, INS, THRA, PDX1, IRS2, ACE

Column: pone.0043232.s005.doc-1-Metabolism_Candidate-Set_genes_1
Genes (35): ANG, SOCS3, FLNA, NOS1, AKT1, ABCC2, ENPP1, HK1, CREBBP, RXRB, LPL, APOA2, FOXP3, ESR2, RARG, FN1, RNASE4, CD80, CYP1A1, PIK3R1, SLC2A1, PTPRC, LHX3, IGFBP3, NKX2-1, GIPR, CSK, GYS2, SLC2A4, NR0B2, TCF7, AHSG, ERBB3, CFH, ESRRG

Column: pone.0043232.s005.doc-1-Metabolism_Candidate-Set_genes_2
Genes (35): FABP1, ATP2A2, BRAF, NR4A2, CAPN10, IFNGR1, NR1H4, SUMO4, TAP1, LCK, NR2F6, PTPN11, SP1, SHC1, ERBB2, VAV2, SYN1, IGFBP6, TP53, FGFR1, COL7A1, CFTR, IGF1, GSK3B, VAV1, ABCC6, CEBPB, ADRB2, TSC2, MAPK14, NR1I2, APOA1, EGFR, PAX6, ALDOA

Column: pone.0043232.s005.doc-1-Metabolism_Candidate-Set_genes_3
Genes (35): KCNJ3, STAT1, AGTR1, NR1D1, APP, MET, CD86, TCF7L1, LYN, PLG, INSL3, FGFR3, MPO, JAK3, FN1, TGFB1, FABP3, ADRB3, GUSB, CRHR1, PAX4, G6PC1, HSD3B1, FOXA1, F9, PTPN1, PRLR, IRS4, AKT2, STAT5B, ADRA1B, APOC3, DRD2, POU2F2, JAK1

Column: pone.0043232.s005.doc-1-Metabolism_Candidate-Set_genes_4
Genes (36): LPL, AGT, PPARG, NPR3, APOC2, CETP, APOB, SCNN1A, ABCA1, CAT, LIPG, EDNRA, NOS3, EDNRB, IRS1, ADRB1, APOC3, NR1H3, NR3C1, SCARB1, ADD1, TNF, AGTR1, LEF1, NPR1, APOE, BDKRB2, NR3C2, ADRB2, SCNN1B, DRD1, VDR, ADM, ADRB3, GNAS, GHR

Column: pone.0043232.s005.doc-1-Metabolism_Candidate-Set_genes_5
Genes (34): OPRD1, TSHR, PDGFRA, ERBB3, NR1I2, FGB, ESR2, THRB, LCAT, HNF4A, NR1H4, IGF1R, OPRM1, NR0B2, APOA2, EGFR, APOA4, NR2F6, THRA, PON1, GH2, RETN, CCKBR, DRD2, CHRM1, NOS1, APOL1, LIPC, ESR1, PRLR, GNB3, NPR2, SCNN1D, INSR

Column: pone.0043232.s005.doc-1-Metabolism_Candidate-Set_genes_6
Genes (33): GNAI2, HRH2, FSHR, CXCR4, FGFR3, EDN1, MAS1, LBP, AHSG, OPRK1, NR5A1, TEK, PGR, PPARD, AVPR2, P2RY1, F2R, RXRA, TRHR, CHRM2, EP300, ERBB2, HTR6, MET, ALB, CALY, HRH4, CHRM3, DRD3, AGTR2, DRD5, CAV1, PTPRC

Column: pone.0043232.s005.doc-1-Metabolism_Candidate-Set_genes_7
Genes (35): AVPR1B, ADRA1A, AVPR1A, ACE, CYP11B2, ACSM3, TBXA2R, ADCY2, MERTK, AKT1, LRP2, LHCGR, SCNN1G, ADORA1, FLNA, CACNA1D, CASP6, CHRNA7, ESRRG, LCK, NR3C1, ADRA1B, IKBKB, RARB, ADCY6, CREBBP, PPARA, NR2F1, PTGIS, FASN, HSD11B2, CYP11B1, CSK, CYP11A1, GRM1

Column: pone.0043232.s005.doc-1-Metabolism_Candidate-Set_genes_8
Genes (35): TYK2, ADIPOQ, F2R, LEP, MC2R, TCF7L2, CFH, PLTP, LDHA, GRK2, CHRM5, HTR1F, APOC4, HRH1, EDN2, OXTR, LPAR3, F2RL1, FOXO3, CD36, SSTR2, FLT4, NR1D1, LRP1, DDR1, VIPR1, HTR2B, CNR1, OPRL1, FYN, FOXO1, PTH1R, NPPC, SLC2A2, APOC1

Column: pone.0043232.s005.doc-1-Metabolism_Candidate-Set_genes_9
Genes (24): SLC25A13, MYH10, SLC12A4, NEUROD1, PTGDR, ADRA2A, ADORA2B, SERPIND1, NR5A2, ONECUT1, ADORA2A, NCOA3, PRKCA, GNA11, SERPINC1, TNFRSF1A, NR1I3, MC4R, CACNA1C, PRKCD, NPY1R, PCDH1, CACNA1A, PAPPA
